Source: Rummagene, which extracts columns of genes from supplementary tables. Genes are given as human symbols even where the study used another organism, and not in the table's order.

Genes (7): ATM ATR CDK1 CDK2 CHEK1 PLK1 WEE1
Column: OncolRes-33-58760.nxml-Table_1-Cell_cycle_target

Paper: PMC12144634
